Paper: PMC11185583
Source: Rummagene, which extracts columns of genes from supplementary tables. Genes are given as human symbols even where the study used another organism, and not in the table's order.

Column: media-2.xlsx-Table_S4-Unnamed_0
Genes (296): OR4Q3, PRAMEF1, KLHL24, ALG1, GOLGA6L24, NPIPA1, SYT15, CKMT1A, GRAMD4, INTS4, CNTNAP3B, ZFPM1, LOC124906869, DLC1, CLTCL1, MST1, GTF2IRD2, NBPF1, HIC2, PTPRD, FOXD4, BAHCC1, ZMYM5, SAMD11, GPRIN2, FFAR1, DMBT1, LOC124908084, PIWIL1, MUC4, DYNC2I1, TRIM48, CTRB1, DMXL2, DDTL, RHPN2, PRKN, SAR1B, SHLD2, UPK3BL2, EPPK1, EYS, FAM25A, WDR70, CLVS1, NPEPPS, NBPF26, ZRANB3, OR4K1, DEFB106A, GRIN2D, EHMT1, PKD1, ARHGEF35, BMS1, GPAT2, C2orf78, SMN1, ZNF658, PRB1, GRAP, ASTN2, OR4F17, FSTL4, OR4M1, ANKRD62, OR4K2, EEF2KMT, CSMD1, GLIS3, FKBP5, ZCWPW2, EIF3C, TANC1, NCOA3, PRAMEF10, PPP1R26, ASCC3, NBPF10, GGT1, ABCG8, TWIST2, QTGAL, TBC1D3, ENOX1, ARHGAP23, ANXA8L1, KSR2, USP17L10, AKAP3, PRR23D1, RAB38, ACSL3, STON1, SPATA31E1, F13A1, PSG11, LOC124904409, TMEM191C, C1QTNF3, LOC124908083, RIMS1, EXD3, CBFA2T3, SLC44A5, THSD4, LOC124901712, PKHD1, ZNF676, NAIP, LPA, DEFB104A, CCDC148, WDR72, CRYBG1, LILRA3, FCGBP, PRSS2, SERF1A, RDM1, OR4N2, PLAAT2, PSPC1, RHCE, PDXDC1, ABCA1, GSDMC, MSH3, NBPF4, SEC23A, SLX1A, LSAMP, CCDC127, CEP72, AMY1A, CACNA1C, OPCML, SORD, AFAP1, OR2T6, MUC20, TBC1D32, MUC12, LGALS9, ANKRD30A, TYW1, CTRB2, LOC124902694, CRTC1, CPSF2, RASA3, DUSP22, MUC19, B3GALT1, MAP3K5, TRAPPC12, DEFA1, CCDC77, PGBD2, SUZ12, SHC2, ZDHHC11, OSBPL6, SPAG11A, LOC100652777, GSTT4, ANHX, C4A, GSTT2, KATNAL2, ZNF888, KLRC1, TAF11L10, MRPL48, DLG2, CAB39L, RAP1A, YBEY, DIP2C, PDLIM3, SBF2, SLC25A48, OR2A1, PDGFD, LOC124907512, MAMDC2, POTEB2, ANKS1B, TAFA5, ST8SIA5, ZNF268, ZNF705A, GALNT9, ABHD17A, PRAMEF18, RAG1, CHODL, MUC17, ARL17B, OR4F3, POLR2J2, ARFGEF2, HP, LOC105375434, CLPTM1L, PRR20A, ZNF10, SIRAL2, STRC, DEFB107A, NPY4R, DEFB4A, SULT1A1, PRR23D2, KIR2DL1, STARD9, SULT1A2, LOC124908120, CTNNA2, CDK11A, AQP7, RIMBP3, RASA4, TCAF1, ASNS, CLEC18A, RPTOR, FAM90A1, DYM, SLC25A18, LOC128966590, PRH1, GRID2, TRIM64, PTPRN2, LOC124905373, UIMC1, SCFD1, ANTXR2, MUC1, OTOP1, DNER, SKAP2, DDT, KCNIP4, LOC128966677, DND1, ADAMTSL3, CLPSL1, CDH4, FCGR3A, KCNQ5, LOC124906470, TP53TG3, MRGPRX1, TTN, SPDYE1, PRIM2, APOBEC3A, TRIM66, ZNF705G, ANKRD31, SMG1, PHRF1, PGA3, HSPA6, SPTLC2, CROCC, ZDHHC14, CCSER1, ROBO1, CNOT2, PDPR, MSH2, PDE4DIP, KANSL1, C1orf159, GALNTL6, RPH3AL, GTF2H2, ANKRD36, ST6GAL1, FRAS1, FAM20C, SCAPER, VRK3, FCGR2B, DIP2B, ERICH1, ZNG1A, PRAMEF11, FAM153A, ZNF140, DLG1, PSG1, PCDH15

Column: media-2.xlsx-Table_S4-Unnamed_3
Genes (188): NCOA3, ABCA1, SIRAL2, ANKS1B, MSH3, ANHX, OPCML, TANC1, LPA, OR2A1, ZDHHC14, DLG1, PTPRN2, PRH1, OR4F3, CCDC127, SAMD11, SBF2, PDGFD, DYM, LOC124901712, STON1, GALNT9, DLC1, KATNAL2, ENOX1, GALNTL6, LOC100652777, CLVS1, PKHD1, SLC25A48, TTN, GRID2, SHC2, CLTCL1, C1QTNF3, ST8SIA5, CCDC77, GPRIN2, ZNF140, TCAF1, VRK3, ARFGEF2, CNOT2, STARD9, PRR23D1, FKBP5, C1orf159, OR4N2, MUC1, OR4K1, LOC124906869, SYT15, CEP72, KLHL24, CHODL, CSMD1, CTRB1, YBEY, CCDC148, NPY4R, LOC124902694, ERICH1, TWIST2, GRAMD4, EPPK1, LOC105375434, SAR1B, KCNIP4, OSBPL6, ZNF676, PLAAT2, RPTOR, RPH3AL, MAP3K5, EXD3, PDLIM3, WDR70, TRAPPC12, CLPTM1L, ROBO1, ANKRD62, GRIN2D, GLIS3, MSH2, F13A1, MAMDC2, SCAPER, MRPL48, CLPSL1, PRSS2, TBC1D32, HP, RAB38, CROCC, TAFA5, SULT1A1, AKAP3, ZNF888, MUC12, CAB39L, DMXL2, FCGBP, RAP1A, ZRANB3, PHRF1, ANKRD30A, DIP2C, KCNQ5, EYS, FSTL4, DIP2B, ZMYM5, PIWIL1, DDTL, FAM20C, WDR72, ADAMTSL3, PCDH15, OR4Q3, KANSL1, THSD4, C2orf78, DND1, UIMC1, GSTT2, AFAP1, RIMS1, ZNF10, PRKN, SLC25A18, MUC4, PTPRD, DNER, DYNC2I1, ZNF705G, LOC128966677, ZDHHC11, KSR2, PDXDC1, EHMT1, BAHCC1, SCFD1, CRYBG1, DMBT1, ZCWPW2, PGBD2, CCSER1, CDH4, ANTXR2, ASCC3, KLRC1, SKAP2, OR4K2, SLC44A5, ANKRD31, PSPC1, SPTLC2, LSAMP, GSDMC, CRTC1, CACNA1C, B3GALT1, TRIM66, MUC19, GPAT2, ZNF268, ASTN2, RASA3, RAG1, CPSF2, SEC23A, LOC124906470, DLG2, UPK3BL2, CTRB2, ABCG8, OR4M1, CTNNA2, DDT, ST6GAL1, MUC20, CBFA2T3, MUC17, OR2T6, ZFPM1, ACSL3, FRAS1
